Paper: PMC3360201
Gene lists read by software from the paper's tables and supplementary files (Rummagene). Names were converted to human gene symbols, whatever the organism studied; row order is not kept.

Column: fimmu-03-00127.nxml--HGNC-ID
Caption: possibly involved in the regulation of integrin-mediated adhesion by chemoattractants and other agonists (Table **1**)  The signaling molecules involved in the regulation of integrin-dependent adhesion in leukocytesACTN1APBB1IPARF1ARF6CDC42CYTH1DOCK2FERMT3FGRFYBHCKHRASILKPIK3AP1PIK3C2APIK3C2BPIK3C2GPIK3C3PIK3CAPIK3CBPIK3CDPIK3CGPIK3R1PIK3R2PIK3R3PIK3R4PIK3R5PIP5K1CPKD1PLCB1PLCB2PLCB3PLCB4PLCE1PLCG1PLCG2PLD1PRKAA1PRKAA2PRKAB1PRKAB2PRKACAPRKACBPRKAG1PRKAG2PRKAG3PRKAR1APRKAR1BPRKAR2APRKAR2BPRKCZRAC1RAP1ARASGRP1RASSF5RHOARHOHSRCSKAP1STK4SYKSWAP70TLN1VAV1
Genes (64): ACTN1, APBB1IP, ARF1, ARF6, CDC42, CYTH1, DOCK2, FERMT3, FGR, FYB1, HCK, HRAS, ILK, PIK3AP1, PIK3C2A, PIK3C2B, PIK3C2G, PIK3C3, PIK3CA, PIK3CB, PIK3CD, PIK3CG, PIK3R1, PIK3R2, PIK3R3, PIK3R4, PIK3R5, PIP5K1C, PKD1, PLCB1, PLCB2, PLCB3, PLCB4, PLCE1, PLCG1, PLCG2, PLD1, PRKAA1, PRKAA2, PRKAB1, PRKAB2, PRKACA, PRKACB, PRKAG1, PRKAG2, PRKAG3, PRKAR1A, PRKAR1B, PRKAR2A, PRKAR2B, PRKCZ, RAC1, RAP1A, RASGRP1, RASSF5, RHOA, RHOH, SKAP1, SRC, STK4, SWAP70, SYK, TLN1, VAV1
